Gene lists read by software from the paper's tables and supplementary files (Rummagene). Names were converted to human gene symbols, whatever the organism studied; row order is not kept.

Genes (9): CARD8 DYRK1A GRB2 HLA-DQA1 HLA-DRB1 IRF2BPL RTN3 SP100 TMEM127
Column: 41531_2025_Article_1167.nxml-Table_2-Gene

Genes (11): CARD8 CDK5RAP2 CTBS DDX17 DIP2A E2F2 GRB2 SLC15A4 TENT4B TMED4 TMEM127
Column: 41531_2025_1167_MOESM1_ESM.pdf-6-Gene

Genes (28): ACVR1B AKT3 ALPK1 ARID4B BCL2L1 C19orf12 CNNM3 DNAJA4 DUSP1 EIF3B EPHB2 LSMEM1 MAP3K5 NARF NSUN7 PADI4 PFKFB4 PLXDC2 REPS2 RORA RSPH3 RTN3 SERINC3 SLC7A5 SVIL SYTL2 TMEM121B TNPO1
Column: 41531_2025_1167_MOESM1_ESM.pdf-7-TRA2A

Genes (14): APH1B B4GALT5 DENR G6PD IRF2BPL OGFOD1 PRODH2 RAB7A SLC35A2 SMAP2 SP100 SUOX TCN1 TUBD1
Column: 41531_2025_1167_MOESM1_ESM.pdf-8-CHPF2

Paper: PMC12635303
